Paper: PMC13425242
Gene lists read by software from the paper's tables and supplementary files (Rummagene). Names were converted to human gene symbols, whatever the organism studied; row order is not kept.

Column: v1.xml-Table_2-Nearest_genec
Genes (13): CERKL CNGB3 CNGB1 EYS CHST15 CBLN4 ANKRD10 XXYLT1 BEST1 SACK1C GRM4 CLRN1 DYM

Column: v1.xml-Table_2-Candidate_gened
Genes (9): EYS BEST1 CNGB1 CEP250 TULP1 CNGB3 OAT CLRN1 CERKL

Column: jamaophthalmol-e262795-s001.pdf-6-Nearest
Genes (7): CNGB1 CLRN1 MTF2 CERKL CADM2 RP1 EYS

Column: jamaophthalmol-e262795-s001.pdf-6-Candi-
Genes (7): CERKL CNGB1 ABCA4 RP1 EYS CLRN1 CADM2

Column: jamaophthalmol-e262795-s001.pdf-8-Gene
Genes (9): MEGF6 CLEC11A ELN XXYLT1 GSTM5 CORIN MYH2 HLA-DPB1 MYH1

Column: jamaophthalmol-e262795-s001.pdf-9-Gene
Genes (8): GRTP1 WFDC1 PAX6 TNIK GJA5 OLFML1 IGFBPL1 BMPER
